Source: Rummagene, which extracts columns of genes from supplementary tables. Genes are given as human symbols even where the study used another organism, and not in the table's order.

Genes (359): ACAP1 ACKR1 ACOX2 ADGRE1 ADGRE2 ADGRG5 ADH1C ADH6 ADIRF AGMO ALOX12B ALPI ALPK2 ALPL AMPD1 ANKRD40CL ANKRD62 ANXA1 APBB1IP APOBEC3G APOBEC4 AQP9 ARHGAP30 ARHGDIB BASP1 BATF BCAS4 BCHE BCL2A1 BHLHE40 BLK BRINP3 BTLA BTNL3 BTNL8 C11orf21 C16orf54 C2CD4A C2CD4B C4BPA C5AR1 CACNA1E CARD16 CASS4 CCDC183 CCDC88B CCL22 CCR4 CCR5 CCR7 CD180 CD19 CD1C CD2 CD247 CD28 CD300E CD37 CD38 CD3D CD3E CD3G CD40 CD52 CD53 CD6 CD69 CD7 CD74 CD79A CD79B CD80 CDHR1 CELSR1 CETP CFP CGAS CHI3L2 CHRDL2 CHST11 CHST2 CIITA CLDN8 CLIC6 CNR2 CPA6 CR1 CSF2RB CSF3R CST7 CTLA4 CTSK CXCL10 CXCL5 CXCL6 CXCR1 CXCR2 CXCR5 CYP3A4 CYP4F12 DAPP1 DEFA6 DEFB1 DMBT1 DOK3 DTHD1 DYRK3 ELOVL5 EPHX2 ESPN F2R FABP1 FADS1 FAM151A FAM216B FAM47E FASLG FCER2 FCGR1A FCGR3A FCMR FCN1 FCRL1 FCRL3 FCRL4 FCRL5 FCRL6 FCRLA FFAR2 FGD2 FOXP3 FRAS1 FRMD1 FXYD3 GABRP GAPT GBA3 GBP4 GBP5 GLRX GPR132 GPR171 GPX7 GREM1 GRHL3 GSTA1 GUCA2A GUCA2B GZMB H2BC26 HAVCR1 HCAR2 HCAR3 HCLS1 HGF HHEX HK2 HK3 HLF HMGCS2 HOXA5 HOXA6 HSD17B2 ICAM1 ICOS IFNG IGFBP5 IGFLR1 IKZF3 IL12RB2 IL17A IL1B IL2RA INPP5D INPP5J IRAK3 ISG20 ITGAL ITGAX ITGB2 ITPRIPL1 IYD JAK3 KLHL14 KLHL5 KLHL6 LAG3 LAT LAX1 LCK LCN2 LCP2 LDHD LEF1 LIMD2 LMO2 LRP1B LRRC31 LTF LYPD5 MAB21L3 MAP4K1 MEFV MEOX1 MEP1A MME MOCS1 MS4A1 MS4A8 MUC16 MYO1G MZB1 NCF2 NCKAP5 NFAM1 NIBAN3 NKG7 NLRC3 NLRC5 NLRP1 NWD1 NXPE2 NXPE3 OAS2 OLFM4 OSM OSMR OTC P3H2 PAPLN PARP15 PCDH17 PCED1B PCK1 PCSK1 PDPN PEA15 PI3 PIF1 PIK3CD PITPNC1 PLA1A PLCE1 PLD4 PLEK PLEKHG6 PLEKHO1 PNLIPRP2 PPP1R16B PRAP1 PRF1 PRLR PSME2 PSTPIP1 PTPN7 PYHIN1 RAB17 REC8 REG1B REG3A RGCC RIPOR2 RMDN2 RNASE1 RNF128 ROBO1 RTEL1 RUNX3 S100A9 S1PR3 S1PR4 SAA1 SAA2 SASH3 SCIMP SELENBP1 SELL SELP SEMA5A SEMA7A SEPTIN1 SH2B2 SH2D2A SH2D3C SIRPB1 SIRPB2 SIRPG SLAMF1 SLAMF6 SLAMF7 SLC11A1 SLC17A8 SLC1A3 SLC22A4 SLC25A34 SLC26A4 SLC30A10 SLC39A2 SLC3A1 SLC51B SLC6A14 SLC6A19 SLC9C1 SNX20 SORCS2 SP140 SPOCK2 SRGN STAP1 STING1 STMN3 STOM STS SULT1A2 SYTL1 TBC1D10C TBX21 TCL1A TCN1 TFPI2 TG TGIF2 THY1 TIMP4 TINCR TLR8 TM4SF20 TMC6 TMC8 TMEM37 TMEM72 TMEM98 TMIGD1 TMT1B TNFRSF10C TNFRSF4 TNFRSF8 TNFRSF9 TNFSF14 TNFSF8 TP63 TRAF3IP3 TRIM22 TRIM36 UBASH3A UCP2 UGT1A10 UGT1A8 USP6 VNN1 VNN2 VWA1 VWF WDFY4 XKR9 ZAP70 ZBED2 ZC3H12A ZNF704
Column: jjy117_suppl_supplementary_data_2.xlsx-Ark1-Unnamed_4
Caption: Fisher’s exact test44 was used to compare if the gene list depicted in **Supplementary Data 2**  Click here for additional data file

Genes (25): APOBEC3G ARHGAP30 CCDC88B CD40 CD6 CXCL5 CXCL6 CXCR5 DOK3 FADS1 FCGR3A ICAM1 IFNG IL12RB2 IL2RA ITGAL OSM SLAMF1 SLAMF7 SLC22A4 SULT1A2 TNFRSF4 TNFRSF9 TNFSF8 UBASH3A
Column: jjy117.nxml--Gene_symbol_annotation
Caption: Hypo-methylated genes in treatment-naïve UC are listed in **Table 4**  TOP up-regulated and hypo-methylated genes in treatment-naïve ulcerative colitis [UC]AQ9C2CD4ACD300ECHI3L2CHRDL2CXCL5CXCL6CXCR1CXCR2DEFA6DMBT1FCN1FFAR2GABRPGZMBHCAR2HCAR3IL17AIL1BLCN2LYPD5OLFM4OSMPI3REG1BREG3AS100A9SAA1SAA2SLC26A4SLC6A14

Genes (30): C2CD4A CD300E CHI3L2 CHRDL2 CXCL5 CXCL6 CXCR1 CXCR2 DEFA6 DMBT1 FCN1 FFAR2 GABRP GZMB HCAR2 HCAR3 IL17A IL1B LCN2 LYPD5 OLFM4 OSM PI3 REG1B REG3A S100A9 SAA1 SAA2 SLC26A4 SLC6A14
Column: jjy117.nxml--Gene_symbol

Paper: PMC6236200
